Paper: PMC5449966
Gene lists read by software from the paper's tables and supplementary files (Rummagene). Names were converted to human gene symbols, whatever the organism studied; row order is not kept.

Column: fphar-08-00316.nxml--Target
Caption: Table **1**  Oligonucleotide sequences used during PCRHPRTPPARGFASLRP2IGF1R
Genes (5): FAS, HPRT1, IGF1R, LRP2, PPARG
